Paper: PMC2810344
Source: Rummagene, which extracts columns of genes from supplementary tables. Genes are given as human symbols even where the study used another organism, and not in the table's order.

Column: v1.xml-TABLE_2-GENEa
Genes (12): AGTR1 ESR2 PRKAB1 INSR IL1R2 WDR44 KCNK1 FBLN5 PPARA VEGFA PON1 ALOX15
